Paper: PMC13646101
Gene lists read by software from the paper's tables and supplementary files (Rummagene). Names were converted to human gene symbols, whatever the organism studied; row order is not kept.

Column: v1.xml-Table_2-Cytokine
Genes (11): C2, C3, CCL2, CCL5, CXCL10, IL17A, IL2, IL4, IL6, MMP10, TNF
